Paper: PMC8261504 (part 45 of 183)
Source: Rummagene, which extracts columns of genes from supplementary tables. Genes are given as human symbols even where the study used another organism, and not in the table's order.

Column: ADVS-8-2101458-s013.xlsx-S_Table_8_3_GSE21032-Unnamed_81
Caption: Supporting Table 8.3  Click here for additional data file
Genes (1133): AASDH, ABCA3, ABCB8, ABCC3, ABHD14B, ABLIM1, ACADVL, ACAT2, ACO2, ACTB, ACTL7B, ACVR1C, ADAMTS4, ADCY1, ADCY4, ADH1C, ADM2, ADRA1B, AFF3, AGPS, AGRN, AHR, AK4, AKAP8L, AKR1C1, ALDH1A2, ALDH1B1, ALDH4A1, ALKBH1, ALOX15B, ALYREF, AMACR, AMBP, ANAPC10, ANGPT2, ANK1, ANKRD13C, ANO9, ANTXR1, ANXA1, ANXA3, AP1B1, APBB2, APLNR, APLP2, APOL1, AREG, ARFGEF3, ARHGAP35, ARHGAP4, ARHGEF17, ARID3A, ARID5B, ARLN, ARMCX2, ARRDC2, ASAP2, ASB15, ASB4, ASF1B, ASXL2, ATG9B, ATM, ATOH1, ATP2B1, ATP2B2, ATP5F1B, ATP5MC1, ATP5MC3, ATP6V0A1, ATP6V1H, ATP9A, ATXN7, AURKB, B4GALT5, BAG2, BAIAP3, BBS2, BCAN, BCAS1, BCAT1, BCL2, BCL2L1, BCL2L13, BCL9L, BCO1, BEX2, BGN, BICRAL, BIRC3, BIRC7, BLMH, BLVRA, BLVRB, BMF, BMP4, BMP6, BRCA2, BRD4, BRMS1L, BRSK1, BRWD1, BTC, BTG3, BUB1, C1GALT1, C1RL, C1orf54, C3AR1, C9orf152, CACNA1D, CALCA, CALCB, CALCR, CALCRL, CALD1, CALM1, CAP1, CASD1, CBR4, CBS, CCDC174, CCDC6, CCL5, CCNA1, CCNA2, CCNB2, CCND2, CCNL1, CCR10, CD1B, CD36, CD3E, CD48, CD55, CD63, CD69, CD79B, CD86, CDA, CDC14B, CDC16, CDC25A, CDC27, CDC45, CDC50A, CDC6, CDCA3, CDCA7, CDH1, CDH16, CDH19, CDK1, CDK12, CDK16, CDK17, CDK19, CDK2AP1, CDKN1A, CEBPA, CEMIP, CENPC, CENPF, CENPW, CFL2, CFLAR, CGN, CH25H, CHAF1B, CHD1, CHEK1, CHI3L2, CHKA, CHMP2A, CHPT1, CHRNB1, CHST1, CIRBP, CITED2, CKAP2, CKS1B, CLDN1, CLIC1, CLK3, CLMN, CLPS, CLU, CMKLR2, CNPY3, COL11A1, COL12A1, COL1A2, COL4A1, COL4A2, COL5A1, COL6A2, COL9A3, COLEC12, COPRS, CORO1A, CPD, CPEB3, CPEB4, CPNE8, CRACD, CRELD2, CRIP1, CRIPT, CSF2, CSNK1D, CSNK2A1, CSRP1, CST3, CSTB, CTSD, CTSZ, CUL3, CUL4A, CWF19L2, CWH43, CXCL11, CXCL12, CXCL8, CXCR1, CXCR4, CYBRD1, CYC1, CYCS, CYP1B1, CYP26A1, CYP27A1, CYP2A6, CYTIP, CYYR1, DAPK2, DAZAP2, DCUN1D3, DDHD2, DDIT3, DDIT4, DDR2, DDX10, DDX21, DDX3X, DDX56, DDX6, DDX60, DEFB130A, DENND6A, DESI2, DET1, DFFA, DFFB, DHFR, DIS3, DKK3, DLK1, DNAAF11, DNAJA1, DNASE1, DNM3, DOCK1, DPEP3, DPP4, DPY19L1, DRAM1, DSC2, DST, DTD1, DTD2, DTYMK, DUSP1, DYNLL1, DYRK3, E2F2, E2F4, E2F5, EBNA1BP2, ECH1, EEF1A1, EEF1D, EEF1G, EHD1, EHF, EHHADH, EI24, EIF3J, EIF3L, EIF5, ELANE, ELF3, ELK3, ELMO1, ELOVL7, ENO3, ENTPD1, EPHB2, EPN2, EPRS1, EPS15, ERBB4, ERICH1, ERRFI1, ESPN, ESYT1, ETV1, EVX2, EXOSC1, EXOSC3, F10, F12, F2, F2R, F2RL2, FAAH, FADS2, FAM162A, FAM76A, FANCM, FBXO4, FCMR, FCN2, FCRL4, FECH, FEM1C, FEN1, FER1L6, FERD3L, FERMT1, FERMT2, FGF10, FGFR2, FKBP4, FKBP7, FKBP9, FNDC3B, FOXO1, FOXO3, FRAT1, FREM2, FRMD4A, FTH1, FTHL17, FXYD3, FYN, FZD2, FZD3, FZD6, G0S2, GABARAPL1, GABPB2, GABRP, GABRQ, GABRR2, GADD45A, GADD45B, GAL3ST1, GALNT1, GALNT2, GANAB, GAS7, GATA2, GATA4, GBP6, GCH1, GCSH, GDF15, GDF3, GDPD3, GEMIN8, GEN1, GFRA2, GGA2, GGT1, GIT1, GJA1, GLRX, GLUD1, GM2A, GNA13, GNG11, GNG4, GNGT2, GNPTG, GNRHR, GNS, GOLGA3, GOLGA7, GOLGB1, GOLM1, GPAT2, GPHN, GPM6B, GPR19, GPSM3, GRAP2, GREM1, GRIA4, GRIFIN, GRIK2, GRINA, GRIP1, GRK5, GRK6, GSTA3, GTF2IRD1, GUSB, GXYLT1, H2AC6, H2AZ2, H2BC12, H4C11, H4C2, H4C3, H4C4, H4C6, H4C9, HAT1, HAUS3, HAUS7, HBEGF, HCFC1R1, HCN4, HDAC11, HDDC2, HDDC3, HEG1, HEMK1, HGH1, HIC1, HID1, HIF3A, HIGD1A, HLA-DMA, HLA-DOA, HLA-DRA, HLA-G, HM13, HMG20B, HMGA2, HMGCL, HMGCR, HMGCS2, HMGN2, HMMR, HNRNPL, HOXA3, HOXA5, HOXB6, HOXC9, HPS1, HRAS, HS3ST1, HSD3B2, HSP90AA1, HSPA1B, HSPA4, HSPA8, HSPB1, HTATIP2, ID2, ID3, IDH3B, IDUA, IER2, IFI27, IFI30, IFIT1, IFNAR2, IFNB1, IFNGR1, IGFBP2, IGFBP7, IKBKE, IKBKG, IL11, IL12B, IL1R1, IL1R2, IL27RA, IL36A, IL3RA, IL5, IL6, INF2, ING1, INHBA, INHBB, INPP5A, INPPL1, INTS11, INTS2, IP6K1, IPO5, IQSEC1, IRF2BPL, IRF4, ISOC1, ITIH1, ITPA, ITPKA, JAG1, JAG2, JCHAIN, JMJD6, JUN, JUP, KANK2, KARS1, KASH5, KAT2B, KBTBD8, KCNAB2, KCNF1, KCNJ8, KCNMB2, KCNS1, KCNV2, KDM5A, KIF18A, KIF23, KIF2C, KIF5B, KLC2, KLF6, KLHL24, KPNA2, KRAS, KRT17, KRT18, KRT7, LAPTM4A, LARP7, LASP1, LBR, LCN10, LCOR, LDHD, LEPROT, LGALS3BP, LGR6, LILRA1, LIN28A, LITAF, LONP2, LPIN1, LRRC15, LRRC57, LSM1, LSM2, MACROH2A1, MAFK, MAG, MAGEB2, MAGED2, MANEAL, MAOA, MAP1LC3B, MAP2K1, MAP2K2, MAP2K3, MAP3K14, MAP4, MAP4K4, MAP7D3, MAPK1, MAPK10, MAPK8, MAPK8IP3, MAPKAPK2, MAPKAPK5, MAPRE1, MARCKSL1, MAST1, MATN2, MBNL1, MBTPS1, MC4R, MCFD2, MCL1, MCM10, MCM5, MCM6, MCM7, MCMBP, MCRIP2, MED22, MED8, MEF2A, MEGF9, MEIS3, MFAP3L, MFNG, MGLL, MGMT, MID1, MIEN1, MIF, MINAR1, MINDY3, MINPP1, MIS18BP1, MKI67, MLLT6, MMD, MME, MMP14, MOB2, MOBP, MOSMO, MPEG1, MPHOSPH10, MPI, MRPL19, MRPL21, MRPL35, MRPL51, MRPL9, MRPS11, MSMO1, MT3, MTHFD1, MTMR3, MTO1, MTOR, MTX2, MUC16, MUCL1, MVP, MYBL1, MYC, MYCN, MYEF2, MYL4, MYLIP, MYRF, MZF1, N4BP1, NAB1, NACC2, NADK, NAMPT, NASP, NAV3, NBN, NCAPH, NCK2, NCSTN, NDC1, NDEL1, NDUFA12, NDUFS1, NDUFS6, NDUFS7, NDUFV2, NEK7, NELL2, NES, NF2, NFATC3, NFKBIA, NFKBIZ, NFX1, NFYB, NIBAN1, NINL, NKAPD1, NMNAT1, NOP58, NOS1, NOTCH1, NPAT, NPL, NPR3, NR4A1, NRAS, NRN1, NRP1, NRSN1, NTRK2, NUDCD3, NUDT14, NUDT3, NUP188, NUP205, NUP210, NUSAP1, OAS1, OCRL, ODC1, OPALIN, OPCML, OPN5, OR13F1, OR5AS1, OTUD4, OVOL2, P2RX3, P2RY12, P4HB, PAF1, PAK1, PAK2, PAK5, PAPSS2, PAQR7, PARD3, PARL, PBK, PBX3, PC, PCBD1, PCMTD2, PCOLCE2, PCSK1N, PCYT1B, PDCD4, PDE1A, PDE4A, PDE8A, PDGFA, PDGFD, PDXK, PER2, PERP, PEX11A, PF4V1, PFDN6, PFKFB1, PGK1, PGS1, PHACTR1, PHACTR2, PHIP, PHLDA1, PHLDB2, PHYH, PIGA, PIGM, PIK3R1, PIK3R2, PINK1, PITPNC1, PKLR, PKP2, PKP3, PLAU, PLCXD3, PLEC, PLEK, PLEKHH2, PLK1, PLPP3, PLSCR1, PMCH, PNLIPRP2, POLA2, POLE2, POLM, POLR2C, PORCN, POU2F3, PPAN, PPARD, PPARG, PPIC, PPM1A, PPP1R12A, PPP1R14A, PPP1R3B, PPP1R3C, PPP2CA, PPP4R3B, PPP6C, PRDX6, PREPL, PRKAB2, PRKACG, PRKAR2A, PRKCB, PRKCD, PRKCG, PRKCI, PRSS16, PRXL2A, PSMB3, PSMB4, PSMB9, PSMD11, PSMD13, PSMD2, PSMD4, PSRC1, PTEN, PTGER3, PTGIS, PTK7, PTPRCAP, PTPRE, PTPRF, PTPRG, PTTG1, PTTG1IP, RAB11A, RAB31, RAC1, RAC3, RAD1, RAD51D, RAF1, RAMP2, RANBP1, RANGAP1, RAP2B, RAPGEF3, RASA4, RB1, RB1CC1, RBBP4, RBL1, RBMX, REC8, REL, RELA, RELB, REN, RFC3, RFC4, RGCC, RHOJ, RIGI, RIN1, RIOX2, RNASE2, RNASE4, RNASEK, RNF126, RNF128, RNF138, RNF152, RNF169, RNF213, RNF24, RNGTT, RO60, RPA2, RPAIN, RPGRIP1L, RPIA, RPL17, RPL18, RPL21, RPL22L1, RPL26, RPL37A, RPL9, RPLP1, RPN1, RPRD2, RPRM, RPS12, RPS2, RPS25, RPS6, RPS8, RPSA, RRM2B, RUBCNL, RUNX1, S100A2, S100A8, S100P, SACK1D, SAMHD1, SAP18, SAT1, SAXO6, SBNO2, SCAMP1, SCARB1, SCCPDH, SCD, SCML2, SCN8A, SCUBE2, SDC4, SDHC, SEC31A, SELENOM, SELPLG, SEMA3F, SEMA6D, SERPINA1, SERPINA10, SERPINE2, SERTAD1, SFRP1, SFXN3, SGPL1, SH3BP5, SHC3, SHCBP1, SHLD2, SHMT2, SIAH1, SIGLEC7, SKP1, SLC12A4, SLC13A5, SLC16A1, SLC16A6, SLC1A5, SLC25A10, SLC25A4, SLC25A6, SLC29A1, SLC2A11, SLC2A2, SLC30A10, SLC31A2, SLC35B4, SLC35D2, SLC39A8, SLC3A2, SLC7A8, SLF2, SLFN12, SLFN5, SMAD2, SMAD4, SMARCC1, SMC3, SNCG, SNN, SNRPB, SNX15, SOCS1, SOCS2, SOS1, SOX21, SOX3, SP110, SPARC, SPC25, SPCS3, SPMAP2, SPNS3, SPON1, SPP1, SPPL2A, SPRED1, SPRY2, SPTB, SPTLC2, SQLE, SQSTM1, SRD5A1, SRF, SRPK2, SRPK3, SRSF1, SRSF2, SSBP2, SSH3, SSR4, SSRP1, ST8SIA1, STAR, STARD10, STAT3, STAU1, STBD1, STING1, STIP1, STK10, STK11, STK32C, STMN1, STMN2, STS, SUGP1, SUMO2, SYNCRIP, SYT1, SYT2, TAF1, TAF5, TAF6L, TAFA3, TBC1D31, TBC1D8, TBP, TBXT, TCF12, TCF20, TCHP, TCTA, TDG, TENT4B, TET1, TEX30, TFDP2, TFF1, TFG, TFPI2, TFRC, TGFA, TGFBI, TGFBR1, TGIF1, TGOLN2, THBD, THEM5, THUMPD3, TIGD4, TIMP1, TIMP2, TKT, TLR4, TM9SF1, TMA7, TMED3, TMEM107, TMEM131L, TMEM158, TMEM170A, TMEM187, TMEM263, TMEM63A, TMEM63B, TMEM98, TMPRSS2, TNFAIP6, TNFRSF10B, TNFRSF18, TNFSF11, TNPO3, TOMM22, TOPBP1, TOX2, TPM1, TPM4, TPRKB, TRAF3, TRAFD1, TRIAP1, TRIB1, TRIB3, TRIM36, TRMT1L, TSPAN15, TSPAN3, TSPAN6, TSPAN8, TSTD1, TTC23, TTF1, TTLL7, TUBB4B, TUBG2, TUFM, TXN, TXNIP, TYROBP, TYRP1, U2AF1, UBA52, UBE2B, UBE2L3, UBE2Q1, UBL3, UBN1, UBR4, UBR7, UCHL1, UFM1, UGT2B7, UGT3A2, UGT8, UNC119, UPK3B, UQCRB, UQCRFS1, UQCRH, URI1, USP15, USP20, UTS2R, VAX1, VEGFD, VLDLR, VPREB1, VPS28, VPS4A, VSIR, VSNL1, VTN, VWA5A, VWF, WARS1, WBP2, WDR26, WDR81, WEE1, WIF1, WNK3, WNT2, WNT3A, WNT6, WWC1, XRCC5, YEATS4, YME1L1, YTHDC1, ZBTB20, ZBTB38, ZDHHC7, ZFPM1, ZFY, ZIC1, ZKSCAN4, ZMAT2, ZMYM2, ZNF165, ZNF263, ZNF37A, ZNF503, ZNF587, ZNF600, ZNF704, ZNF750, ZNF93, ZSWIM2

Column: ADVS-8-2101458-s013.xlsx-S_Table_8_3_GSE21032-Unnamed_82
Caption: Supporting Table 8.3  Click here for additional data file
Genes (1113): AAMP, ABCA1, ABL2, ACAA1, ACACA, ACADVL, ACAP2, ACD, ACIN1, ACLY, ACOX1, ACOX2, ACP5, ACRV1, ACTN1, ACTN3, ADAM17, ADAM19, ADAMTS18, ADGRB1, ADH4, ADIPOR1, ADK, ADRA2B, AEN, AFAP1L1, AFDN, AFP, AGAP2, AGER, AGR2, AHCY, AHNAK, AHSG, AIG1, AK7, AKT1, ALAD, ALB, ALDH3A2, ALDH3B1, ALOX5AP, ALX3, AMBRA1, AMPD2, AMY2A, AMY2B, ANKRD2, ANP32B, ANXA1, ANXA2, ANXA3, AOX1, AP5Z1, APBB1IP, APCDD1, APEX1, APOA2, APOBEC3B, APOC2, APOF, AQP1, AQP2, AQP3, AR, AREG, ARF1, ARF3, ARG2, ARHGAP12, ARHGAP26, ARIH1, ARL13B, ARL4C, ARL5B, ARNT, ARPC4, ARSB, ASB12, ASH1L, ASH2L, ATF2, ATP5F1B, ATP5ME, ATP5PF, ATP6AP2, ATP6V0D1, ATRN, ATRNL1, ATXN7L3B, BARHL1, BASP1, BBC3, BCAR1, BCAT2, BCKDHA, BCKDHB, BCL10, BCL2, BDNF, BEND6, BEX1, BEX3, BGN, BHLHE22, BLMH, BLNK, BMAL2, BMP2, BORCS8-MEF2B, BRCA1, BST1, BST2, BTAF1, BTG1, BTN2A2, BUD31, C11orf21, C1QA, C1QC, C1QTNF6, C1orf198, C22orf15, CA12, CA2, CACHD1, CACNA1C, CACNA1H, CACNG2, CACYBP, CAD, CALCR, CALCRL, CALM2, CALM3, CAMKK2, CAMTA1, CANX, CASP7, CASP9, CBL, CBLC, CBS, CBX3, CCL19, CCL2, CCL20, CCL22, CCL3, CCNA1, CCNA2, CCNB1, CCNB1IP1, CCNB3, CCND2, CCNE2, CCR10, CD14, CD38, CD3D, CD8A, CD9, CD93, CD99, CDC26, CDC37L1, CDC40, CDC42, CDC42EP3, CDCA3, CDCA5, CDCA7, CDH17, CDH3, CDH6, CDHR1, CDIP1, CDK1, CDK6, CDKN1B, CDR2, CEACAM6, CELF3, CENPH, CEP164, CEP41, CEP55, CEP68, CFAP69, CFP, CGA, CGB7, CHST8, CIART, CIP2A, CIRSR, CKS1B, CLCN5, CLDN11, CLDN12, CLDN3, CLDN6, CLDN9, CLEC1B, CLEC5A, CLIC2, CLIC4, CLU, CNOT9, COL16A1, COL4A6, COLEC12, COQ7, COX6B1, COX8A, CPB2, CPEB3, CPLX1, CPSF1, CRAT, CREBL2, CRISP2, CRISP3, CRTAP, CSF3, CSRP3, CSTF3, CSTL1, CTNNAL1, CTSC, CTSW, CXADR, CXCL1, CXCL10, CXCL3, CXCL5, CXCL8, CXCR2, CXCR6, CYB561D2, CYBRD1, CYCS, CYLC1, CYP27B1, CYP3A4, CYP8B1, CYRIB, CYSTM1, CYTH3, DAB2IP, DAP3, DARS1, DCLK2, DCP2, DCTPP1, DDIT4, DDO, DDOST, DDX19B, DDX3X, DDX46, DEDD, DEK, DENND2B, DENND5A, DENND5B, DENR, DEPP1, DGAT1, DHFR, DHRS2, DHRS7, DIO2, DLAT, DLG1, DLG5, DLGAP4, DLX1, DNAJC10, DNAJC6, DNASE2, DNTTIP2, DOT1L, DPM1, DPYD, DPYSL2, DR1, DRC4, DSCAML1, DSCC1, DTL, DTYMK, DUSP10, DUSP11, DUSP14, DUSP4, DUT, DVL1, DYNAP, DYRK3, E2F2, E2F4, E2F5, EDN2, EEF1A1, EEF2, EFHD1, EGFR, EGR1, EIF2AK2, EIF2S2, EIF4A1, EIF4EBP1, EIF4H, EIF5, ELF3, ELL2, ELMOD3, ELOVL4, EMG1, EMP2, ENDOU, EPB41L4A, EPB41L5, EPB42, EPHA4, EPHX1, EPHX2, ERBB2, ERCC5, ERO1A, ERP29, ESR1, ETV5, EXOC5, EXOSC1, EXTL3, EZH2, F13A1, F5, FABP4, FABP5, FADS1, FADS2, FAHD2A, FAM162A, FAM171B, FAM217A, FAM89B, FASN, FAU, FBXO15, FBXO27, FBXW8, FCAMR, FCGRT, FEM1B, FEM1C, FERMT1, FGD3, FGF18, FHL1, FKBP3, FMN2, FMO1, FMO5, FN1, FOXD3, FOXE1, FRAT2, FREM3, FSCN1, FUS, FXN, FXYD1, FXYD3, FXYD5, FYB1, FZD3, G0S2, G3BP1, GAD1, GADD45A, GAPT, GATA3, GCH1, GCNT3, GCSH, GDF3, GDI2, GID4, GINS1, GINS2, GIPC3, GKN1, GLRA1, GLUL, GNE, GNG11, GNG5, GNGT1, GOLT1B, GON4L, GOT2, GP1BA, GPAT2, GPD2, GPR17, GPR18, GPR4, GPS2, GPX3, GRAMD1A, GRB2, GRHPR, GRIA4, GRID1, GRIK3, GSN, GSTA4, GSTK1, GTF3C2, H2AC14, H2AC4, H2AJ, H2AZ2, H3-3B, H3C4, H4C1, H4C3, H4C6, H4C8, HAGH, HCLS1, HDAC11, HDAC2, HDGF, HERC5, HEY1, HIF1A, HIVEP2, HLA-DMB, HLA-DQA1, HLA-DQB1, HLA-F, HMBS, HMG20A, HMGA1, HMGB3, HMGXB4, HMMR, HNRNPA1, HNRNPH1, HNRNPU, HOMER1, HOOK1, HOPX, HOXA1, HOXB6, HOXC4, HOXD1, HPGD, HPX, HS2ST1, HS3ST2, HSPA5, HSPA6, HSPB8, HSPD1, HUWE1, IARS1, IBSP, ID1, ID2, IDUA, IFI16, IFI35, IFI6, IFIT5, IFNGR2, IGFBP3, IGFBP4, IGIP, IGSF10, IHH, IKBKB, IL10RB, IL13, IL1R2, IL1RN, IL21R, IL36A, IL5, IL6ST, IL7, IL7R, IL9, INCENP, INHBB, INHBC, INS, IQGAP1, IRF2BP2, IRF3, IRF5, IRF8, ISCU, ISG15, ITGB1, ITGB6, ITPR3, JAG2, JARID2, KBTBD8, KCNH2, KCNK16, KCNK9, KCNS2, KCTD2, KCTD3, KDM1A, KDM4B, KIF20A, KIF22, KIR3DL1, KLC1, KLF10, KLF2, KLF3, KLK10, KLRC3, KMT5C, KNSTRN, KPNB1, KPTN, KRT17, KRT18, KRT2, KRT8, KY, KYAT1, KYNU, L1CAM, LAMA3, LAMC3, LAMP1, LAMP2, LASP1, LBR, LCAT, LDB1, LDB2, LDLRAD3, LEPROTL1, LGALS1, LHFPL2, LILRB4, LIMCH1, LIMS2, LMNA, LMO7, LNPEP, LPAR3, LPAR6, LPL, LRP1, LSM2, LTB4R, LTBP2, LTF, LY9, LYPD1, LZTR1, MACROD2, MAGED1, MAGT1, MAN1A1, MAN1A2, MANBA, MANF, MAP2K2, MAP2K3, MAP2K4, MAP3K1, MAP3K7, MAP7, MAP7D2, MAPK1, MAPK14, MAPK3, MAPK8IP1, MAPK9, MAPRE2, MARCKS, MASTL, MBOAT7, MC5R, MCM10, MCM3, MCM4, MCM6, MCTP1, MCUB, MED13, MED6, MEF2C, MELK, MET, METRN, METRNL, MGAT2, MGP, MIA3, MICAL2, MIER2, MINDY1, MLLT10, MMD, MMP11, MMP13, MMP27, MNAT1, MNS1, MOBP, MOS, MPO, MPPED2, MRFAP1L1, MRPL15, MRPL19, MRPL20, MRPL33, MSI2, MSRB1, MT1F, MTF2, MTHFS, MUTYH, MVD, MXI1, MYBL1, MYCL, MYCN, MYH9, MYO5C, MYO6, MYOD1, MYOG, MYORG, NAA38, NARS1, NAT16, NCAPD2, NCAPH, NCBP2, NDRG1, NDUFA1, NDUFB8, NDUFS2, NECTIN2, NELL1, NEMP1, NEO1, NEU1, NEUROG1, NFATC1, NFE2L3, NFIB, NFYC, NGFR, NID1, NISCH, NKG7, NKIRAS1, NKX2-4, NMT1, NOC3L, NOD2, NPHP3, NPPB, NPRL2, NR0B1, NRCAM, NRIP1, NRP1, NTN4, NTRK3, NUAK2, NUMA1, NUP54, NUSAP1, ODAM, OLA1, OPCML, OR13C4, OR5B3, OR8K5, OSBPL6, OSMR, OTUD6B, OVOL1, P2RX5, P4HB, PAFAH1B1, PAFAH1B3, PAGE1, PAPSS1, PARP14, PAWR, PBDC1, PBK, PCK2, PCOLCE, PCSK6, PDCL, PDE7B, PDE8A, PDGFC, PDGFRA, PDIA4, PDIK1L, PDLIM7, PDP1, PEG10, PELI3, PEX11A, PGBD3, PGBD5, PGF, PGK1, PGM2L1, PHF20, PHIP, PHLDA1, PHYH, PIGR, PIK3CA, PIK3R2, PKM, PLA2G5, PLA2G7, PLAAT3, PLAGL1, PLAT, PLCB2, PLCL1, PLEKHF1, PLEKHO1, PLET1, PLG, PLK2, PLN, PLOD2, PLPP2, PML, PMP22, PMS1, PNLIPRP1, POLD4, POLR1C, POLR2D, POSTN, PPFIA4, PPIG, PPP1R14B, PPP1R1A, PPP2CA, PPP2CB, PRDX1, PRDX4, PRDX6, PRIM1, PRIM2, PRKACA, PRKACB, PRKAG1, PRKAR1A, PRKCE, PRKCQ, PRKDC, PRPF6, PRPS1, PRR3, PSG1, PSMA3, PSMB10, PSMB4, PSMD12, PSMD3, PSMD5, PSME1, PSME3, PSMF1, PSMG1, PSPH, PTGFR, PTGS2, PTHLH, PTPN6, PTPRF, PTPRG, PTTG1, PUM2, PWP1, PYCARD, QPRT, QSOX2, RAB11B, RAB26, RABGAP1, RAD21, RAD9A, RAG2, RAI2, RALGDS, RAN, RANBP10, RARA, RASGRF1, RASGRP1, RBBP6, RBM48, RBMS1, RBMS3, RCC1, RCC1L, RDX, RECK, REL, RELB, REPS2, RFC4, RFT1, RFX1, RGS13, RGS14, RHOC, RILP, RIPK2, RMND5A, RNF111, RNF130, RNF220, RNF31, RPAP3, RPH3AL, RPIA, RPL10, RPL18, RPL22, RPL23, RPL26L1, RPL38, RPL7A, RPLP0, RPLP2, RPN2, RPS14, RPS27, RPS29, RPS6KA2, RPS9, RRM2, RSAD2, RTN4R, RUNX2, RUNX3, RUVBL1, RXRG, S100A11, S1PR1, SARDH, SARNP, SCARA5, SCARB1, SCFD2, SCGB1D2, SCML1, SCRG1, SDC1, SDC2, SEC24B, SEC61G, SEH1L, SELENOI, SEMA3B, SEMA3C, SEMA4F, SERPINE1, SERPINF1, SERPINH1, SFN, SFXN1, SFXN3, SGK1, SGO2, SH3GL3, SH3GLB1, SHISA5, SHROOM3, SIDT2, SLA, SLC11A1, SLC12A2, SLC12A4, SLC15A1, SLC16A6, SLC22A3, SLC24A3, SLC25A33, SLC27A1, SLC2A1, SLC30A1, SLC33A1, SLC35A2, SLC35A4, SLC67A1, SLC6A11, SLC6A3, SLC7A1, SLC7A5, SLC9A9, SLC9D1, SLF1, SLITRK6, SLK, SMAGP, SMO, SNRNP48, SNU13, SNX20, SNX25, SNX9, SOCS2, SOD2, SON, SORD, SOWAHB, SOX11, SOX13, SP110, SP5, SPA17, SPIC, SPN, SPOP, SPTBN1, SPTBN2, SQLE, SRC, SRGN, SRSF1, SRSF2, SRSF3, SRSF7, SRXN1, SS18L2, SSX1, ST3GAL1, STARD13, STAT1, STAT6, STEAP4, STK26, STOM, STRBP, SUCLA2, SYNCRIP, SYNGR3, TACC2, TAF4, TAF6L, TAL2, TBKBP1, TBL1X, TCEA1, TCP11, TECPR2, TENM4, TEX264, TFAP2A, TFDP1, TFDP2, TFF3, TGFB1, TGFB2, TGFB3, TGFBI, TGM2, THBS1, THBS4, THRA, TICAM1, TIGAR, TIMELESS, TIMP2, TIMP4, TJP2, TLK1, TLR2, TM4SF18, TM6SF1, TMEM134, TMEM158, TMEM176B, TMEM245, TMEM278, TMEM45A, TMEM59, TMPO, TMPPE, TMTC4, TNF, TNFAIP2, TNFRSF11B, TNFRSF17, TNFRSF19, TNFRSF9, TNFSF10, TNIK, TNNI2, TNPO1, TOP1, TOP2A, TOP2B, TOX, TPD52, TRA2A, TRAF6, TRH, TRIB2, TRIB3, TRIM2, TRIM21, TRIM33, TRIM44, TRIP13, TRIP6, TROAP, TSC1, TSC22D1, TSC22D3, TSLP, TSPAN1, TSPAN5, TSPAN8, TST, TTLL5, TUBA1C, TUBB3, TUBB4B, TUBG1, TUT4, TXK, TYMS, UBA52, UBASH3A, UBE2E3, UBE2M, UBR5, UBTF, ULK1, UPP1, UQCRC1, UQCRH, URM1, USP10, USP53, USP6NL, UTRN, UTS2R, VAMP1, VAMP4, VAMP5, VARS1, VCAM1, VEGFA, VPS13B, VSIG10, VSNL1, VTCN1, VWF, WDR44, WDR48, WDR54, WNT10B, WNT2B, WWP2, XCL1, XPO1, XPOT, YIPF5, YWHAZ, ZBP1, ZBTB43, ZCCHC10, ZCCHC17, ZFP36L1, ZFP36L2, ZFYVE16, ZMAT3, ZMIZ1, ZNF124, ZNF135, ZNF143, ZNF185, ZNF277, ZNF302, ZNF436, ZNF532, ZNF550, ZNF814, ZNRF3

Column: ADVS-8-2101458-s013.xlsx-S_Table_8_3_GSE21032-Unnamed_83
Caption: Supporting Table 8.3  Click here for additional data file
Genes (1097): AADAT, AAGAB, AARS1, AASDHPPT, AASS, ABCA12, ABCC6, ABCD1, ABCD3, ABHD2, ABRAXAS2, ACAD8, ACADM, ACAT1, ACBD6, ACD, ACE, ACSL3, ACTA2, ACTL6B, ACTR3B, ACY1, ADA, ADAM12, ADAM19, ADAM8, ADAMDEC1, ADAMTS1, ADAMTS2, ADCK2, ADCY4, ADCY8, ADD3, ADM, ADM2, AEBP1, AEN, AFP, AGO1, AGTR1, AHDC1, AIG1, AIMP1, AKAP9, AKT1, ALAD, ALDH3B1, ALKBH7, ALOX15B, ALPL, AMD1, AMH, ANGPTL2, ANGPTL3, ANKRD29, ANKRD40, ANP32E, ANXA2, ANXA8L1, AP4M1, APOF, AQP3, AQR, AR, ARF3, ARFGAP1, ARHGAP1, ARHGAP20, ARHGAP27, ARHGDIB, ARHGEF4, ARID2, ARL11, ARL14, ARPP21, ARRDC4, ARSB, ARTN, ASB3, ASCC3, ASPA, ATF6, ATP1A1, ATP1B1, ATP1B2, ATP5F1C, ATP5PF, ATP6AP2, AURKB, B3GALT1, B4GALT6, BAD, BAP1, BAX, BCAR3, BCL11A, BCL11B, BCL3, BCLAF1, BCOR, BEND7, BLTP3A, BMI1, BMP2, BMP7, BMPR1B, BMX, BOP1, BRAT1, BTBD3, BTBD8, BTK, BTN3A2, BUB1, BUB1B, C1D, C1QTNF5, C1orf21, C2orf80, C3AR1, CA1, CACNA2D3, CACYBP, CALCOCO2, CALM3, CALML5, CALML6, CAMK4, CAPG, CAPZA2, CASP2, CAST, CAV1, CAV2, CAVIN2, CBR4, CBX6, CC2D1A, CCNA1, CCNB2, CCND2, CCNE2, CCNH, CCPG1, CCR7, CCT6A, CD19, CD200, CD274, CD28, CD3D, CD3G, CD52, CD70, CDC20, CDC6, CDC7, CDCA8, CDH11, CDH6, CDH8, CDK1, CDK17, CDK2, CDK5R1, CDK6, CDK8, CDKL4, CDKN1B, CDKN1C, CDT1, CEACAM1, CENPA, CENPB, CENPE, CENPF, CENPI, CENPQ, CENPU, CEP135, CEP55, CEP57, CEP68, CERS6, CGA, CHEK1, CHMP5, CHMP7, CHUK, CITED1, CKAP4, CKS2, CLEC2B, CLK1, CLU, CMPK1, CMTM7, CNKSR1, CNN2, CNOT4, CNTN6, CNTNAP4, COL11A2, COL18A1, COL27A1, CORO1A, CPA3, CPB1, CPN1, CPVL, CR2, CRB3, CREBBP, CREM, CRK, CSAD, CSF2, CSH1, CSTF2, CTDSPL, CTNNB1, CTSA, CTSB, CX3CL1, CXCL10, CXCL2, CXCL5, CXCR3, CYBB, CYFIP2, CYP1B1, CYP2A13, CYP4V2, CYP51A1, DAG1, DCAF7, DCC, DCLRE1A, DCLRE1B, DCTD, DDX23, DEFA6, DEGS1, DENND2A, DEPDC1, DFFB, DGKZ, DGLUCY, DHRS3, DHX16, DHX8, DLD, DLG5, DLL1, DMD, DMP1, DNAJB14, DNAJB2, DNAJB4, DNAJC12, DNAL1, DNM1, DNMT1, DOK1, DOK4, DPP8, DPYSL3, DTNA, DUSP16, DUSP2, DUSP8, DYNLL1, DYRK1A, DYRK4, DZIP3, EBF1, EBNA1BP2, ECE2, ECHDC3, ECHS1, ECI2, EDDM3A, EDIL3, EEA1, EEF1D, EHD1, EIF1AX, EIF2AK3, EIF2B1, EIF2B3, EIF2B5, EIF3A, EIF4A1, EIF4A2, EIF5B, ELOC, ELOVL6, EML4, EMP2, EMP3, ENAH, ENC1, ENDOD1, ENG, ENO1, ENPEP, ENPP2, ENTPD3, ENTREP3, EPB42, EPDR1, EPHA3, EPM2A, ERRFI1, ESM1, ETNK1, ETV7, EXOSC7, EXOSC9, EXT1, F11R, F13B, F2R, F2RL1, FADD, FAM3C, FANCG, FAS, FASN, FBN1, FBN2, FBP2, FBXO21, FBXW11, FCGBP, FCGR1A, FCHSD2, FERMT2, FGF13, FGL2, FHL1, FLNC, FLVCR2, FMR1, FOS, FOXJ1, FOXM1, FOXO4, FOXO6, FPR1, FSCN1, FSHB, FSTL1, FSTL4, FUCA2, FXYD1, FYB1, FZD5, GAB2, GAD2, GALNT10, GANAB, GAS1, GATA2, GATA3, GATA6, GATAD1, GBP4, GDF5, GDPD3, GFER, GGH, GGT5, GJA1, GLG1, GLOD4, GNA13, GNAI2, GNAS, GNG7, GNGT2, GNL3, GOT1, GP1BB, GP6, GPAA1, GPATCH3, GPC1, GPC4, GPI, GPLD1, GPR135, GPR156, GPR183, GPR6, GPR68, GPR87, GPR88, GPRASP3, GPX1, GPX8, GRHL2, GRID2, GRIK4, GRPEL1, GRSF1, GSAP, GSPT1, GSTM1, GSTO1, H1-10, H2AC18, H2AC6, H2AX, H2AZ2, H2BC11, H2BC5, H4C12, H4C2, H4C3, H4C8, HABP4, HAT1, HDAC2, HDGF, HELZ, HES6, HLA-A, HLA-G, HMGB2, HMGCS1, HMGN2, HNRNPH1, HOXA13, HOXA6, HOXB5, HPD, HPN, HSD3B7, HSPA5, HSPE1, HTR3A, HUWE1, HYCC1, IFI16, IFI44L, IFIT1, IFIT2, IFITM1, IGFBP2, IGFBP3, IGLL1, IKBKG, IL10, IL12RB2, IL13RA1, IL2RB, IL4R, ILDR1, INAVA, ING3, INPP5D, INSR, INTS6L, IQGAP1, IRAG2, IRAK1, IREB2, IRF3, IRF6, IRF7, ISG20, ITGA3, ITGA6, ITGA8, ITGAV, ITGB4, ITK, IVD, JAKMIP2, JAM3, JMJD6, JUNB, JUND, KALRN, KANK1, KCNAB1, KCNMA1, KCNS3, KDM4C, KDM5C, KDM6B, KHSRP, KIF11, KIF13A, KIF18A, KIF2C, KIR2DL5A, KIR3DL2, KLF4, KLF9, KLHDC2, KMT2E, KRT13, KRT24, KRT27, KRTAP4-2, LAG3, LAMA1, LAMB1, LAMB3, LAMP2, LAMP3, LBR, LCAT, LDLR, LGALS3, LGR4, LGR5, LGR6, LILRA5, LILRB2, LIMA1, LIPC, LMNA, LOC728392, LOXL1, LOXL2, LPAR1, LPAR4, LRIF1, LRIG1, LRP4, LRP8, LRRC32, LRRD1, LTBP2, M6PR, MAL, MALSU1, MAN2A1, MAN2B2, MAP2, MAP2K1, MAP2K4, MAP2K5, MAP2K6, MAP3K2, MAP3K7, MAPK1, MAPK11, MAPK13, MAPK14, MAPK3, MAPRE1, MARVELD2, MCM2, MCM3, MCM5, MCM6, MCTP2, MDH1, MDK, MECOM, MED30, MEIS1, MEOX2, MET, METRNL, MGST1, MINDY3, MKNK2, MLANA, MLST8, MMD2, MOCS2, MPC2, MPO, MRPL19, MRPL32, MRPL34, MRPL52, MRPS18B, MSH2, MSMO1, MSR1, MT1E, MT1HL1, MTF2, MTHFD2, MTX2, MUC1, MXD4, MYC, MYCL, MYCT1, MYH10, MYL11, MYL9, MYOM2, MYSM1, N4BP2L2, NACC2, NAMPT, NASP, NAV2, NBL1, NCAN, NCAPH, NCK1, NDRG1, NDUFAF8, NDUFB7, NDUFC1, NDUFS3, NECTIN1, NEIL3, NEURL2, NEUROG3, NFASC, NFAT5, NFE2L2, NFIL3, NFKB2, NFYB, NGFR, NKAIN3, NKG7, NME1, NME3, NME4, NME6, NOCT, NOLC1, NOPCHAP1, NOTCH3, NPC1, NPY, NR2C2AP, NRBP1, NREP, NSL1, NT5C2, NT5DC2, NUDT1, NUF2, NUP210, NUP35, NUP58, NXPE2, OBI1, OCLN, ODAM, ODAPH, OOEP, OR13C3, OR5T2, ORAI2, OSMR, OTUD4, OTUD7A, P2RY11, P4HB, PA2G4, PABPN1, PANK2, PAPOLA, PARP10, PAWR, PCBP2, PCDHB11, PCK2, PCLAF, PCSK1, PDCD1, PDCD6, PDE8A, PDE9A, PDHX, PDK1, PDLIM3, PDLIM7, PEA15, PECAM1, PEG3, PELI1, PENK, PER1, PEX1, PFDN1, PGD, PGM3, PHC1, PHGDH, PHIP, PHKG1, PHTF2, PIK3CB, PIK3CG, PIK3R2, PIM1, PIM2, PKMYT1, PLA1A, PLA2G4A, PLA2G4C, PLAAT1, PLCB2, PLCB3, PLCD1, PLCH2, PLD1, PLEKHF1, PLEKHH2, PMEPA1, PMP22, PMS1, PNMA8A, PNO1, PNP, PNPLA2, PNPLA4, PNPLA5, PNRC1, POLA2, POLE, POLE4, POLQ, POLR2A, POLR2E, POLR2F, POLRMT, PPM1B, PPP2CB, PPP2R1B, PPP2R2A, PPRC1, PRCC, PRG2, PRIM2, PRKAR1B, PRKCD, PRKCG, PRKDC, PRLR, PROX1, PRPF40A, PRR32, PRRX1, PSEN2, PSMA2, PSMA7, PSMA8, PSMB4, PSMB5, PSMC1, PSMD13, PSMD4, PSMD6, PSMD7, PSMD8, PSME1, PSME2, PTEN, PTGDR, PTGES2, PTGES3, PTGR1, PTK2, PTOV1, PTPN6, PTPRCAP, PTPRK, PTPRO, PTTG1, PTTG2, PWWP3B, PXDN, PYGL, PYROXD1, RAB1A, RAB27A, RAB27B, RAB2A, RAB2B, RAB4B, RAB5A, RAB5IF, RAB7A, RACGAP1, RACK1, RAD17, RAD23B, RAD51AP1, RAD54L, RAF1, RALA, RALGAPB, RAMP1, RANBP6, RASA1, RASGRF2, RASGRP2, RASSF3, RBBP7, RBBP8, RBM4, RCC1, RCOR1, RDH10, RDX, RECK, REG4, RELA, RER1, REXO2, RFC4, RFC5, RGS1, RGS10, RGS11, RGS16, RGS8, RHOA, RHOB, RHOU, RMND5A, RNASE4, RNF128, RNF19A, RNF34, RPH3AL, RPL18A, RPL23, RPL23A, RPL3, RPL39, RPLP1, RPRD1B, RPS10, RPS19, RPS2, RPS6KA2, RPS6KA3, RPS6KA5, RPS8, RPSA, RRM2, RRM2B, RTCA, RTKN, S100A10, S100A3, S100A4, SAA1, SACK1D, SACK1G, SAMD9L, SAP18, SAP30BP, SASH1, SCAMP2, SCAMP3, SCD, SCO2, SCP2, SDAD1, SDC1, SDC4, SDK1, SDS, SEC14L1, SEL1L3, SELENOW, SEMA7A, SEMG1, SERPINC1, SERPINE1, SERPINH1, SET, SETBP1, SETDB1, SEZ6L, SFPQ, SFRP5, SGCB, SH2D3C, SH3BP2, SH3KBP1, SH3YL1, SHMT2, SHOX2, SIK3, SIPA1L1, SLA, SLC10A7, SLC12A2, SLC12A3, SLC13A4, SLC15A2, SLC16A2, SLC16A5, SLC16A6, SLC17A9, SLC1A4, SLC20A2, SLC25A13, SLC25A16, SLC26A6, SLC27A1, SLC27A6, SLC29A3, SLC2A2, SLC30A2, SLC35E2B, SLC39A4, SLC3A2, SLC40A1, SLC43A2, SLC4A10, SLC60A1, SLC6A8, SLC7A7, SLC7A8, SLCO3A1, SMAD4, SMC2, SMN1, SNAP25, SNRPC, SNTB2, SNUPN, SNX2, SNX24, SOCS3, SOCS6, SOX17, SP1, SP4, SPAG5, SPARC, SPATA7, SPP1, SPSB1, SPTBN2, SRC, SRD5A1, SREBF2, SRSF1, SSRP1, ST3GAL1, ST6GALNAC2, ST6GALNAC4, STAG2, STAM, STAT1, STAT4, STING1, STK11, STK32B, STOM, STRN3, STX7, SUCNR1, SUPT7L, SYNGR2, SYNPO2, TAF1B, TAF4B, TAF6L, TBC1D4, TBL1X, TBL2, TBX4, TCF7L2, TEAD1, TEK, TFAP2C, TFF3, TFRC, TGFA, TGFB3, TGFBR2, TGIF1, TGIF2, THAP1, TIA1, TIMM50, TIPARP, TJP1, TJP2, TLE1, TLE5, TLL1, TLR7, TM9SF3, TMC8, TMCC3, TMED3, TMEM126A, TMEM158, TMEM168, TMEM183A, TMEM33, TMEM38B, TMEM63A, TMSB4X, TNFAIP3, TNFAIP8, TNFRSF10B, TNNT1, TNS4, TOB2, TOM1, TOMM20, TOP2A, TOPORS, TOR1AIP1, TP53INP1, TP63, TPK1, TPPP3, TRA2A, TRAF2, TRAF3IP2, TRAP1, TRIM2, TRIM22, TRIM55, TRIP13, TRMT5, TSC2, TSLIG3A, TSPAN13, TSPAN4, TTC24, TTC5, TTL, TTPA, UAP1, UBA6, UBE2A, UBE2N, UBE2T, UBE2V1, UBTD2, UBXN4, UCK2, UGDH, UHMK1, UMPS, UQCRC2, USP13, USP19, USP6NL, UTP20, VAMP5, VDAC3, VEGFA, VSIR, WDR35, WFDC2, WIF1, WIPI1, WNT3, WNT8B, WT1, WWP1, WWP2, XCR1, YARS1, YBX1, YJU2B, YKT6, YME1L1, YRDC, YWHAB, YWHAE, ZCCHC2, ZDHHC23, ZDHHC9, ZFP36, ZFX, ZIC1, ZIC3, ZMYND8, ZNF107, ZNF140, ZNF213, ZNF217, ZNF503, ZNF567, ZNF627, ZNF711, ZPBP2, ZSCAN22, ZWINT
